Paper: PMC4887059
Source: Rummagene, which extracts columns of genes from supplementary tables. Genes are given as human symbols even where the study used another organism, and not in the table's order.

Column: pone.0156665.s004.docx-0-Gene_set_for_progression_to_stage_II
Caption: driver genes for each stage used in the subsequent Genemania search is shown in **S1 Table**  Stagewise novel driver genes used in network construction.(DOCX)  Click here for additional data file
Genes (27): FLG PAPPA PTPRT KRTAP4-1 NCAPD2 VCAN GRIN2A MKI67 DYNC1H1 IL1RAPL1 GRM1 PPP1R12B STAG1 GRIA4 MYH2 KCNQ5 SOX9 UBE4B LRRC7 DEFB126 RBM38 PCDH17 PEAK1 ARHGAP5 FLT1 CLSPN IQGAP2

Column: pone.0156665.s004.docx-0-Gene_set_for_progression_to_stage_III
Caption: driver genes for each stage used in the subsequent Genemania search is shown in **S1 Table**  Stagewise novel driver genes used in network construction.(DOCX)  Click here for additional data file
Genes (31): MAPK6 SLCO1B1 ZNF804A UTP20 ZC3H13 NCOA6 SPTA1 HLA-DQA1 FBN2 XRN1 MYLK MAP1B CYSLTR2 MACF1 CHRM2 NRXN3 CPS1 RICTOR SORCS1 LPA TEK ABI3BP IGF1R MAGEC1 GRID1 DSP ANK3 ADAM28 AIFM1 NLGN4X PKD2L1

Column: pone.0156665.s004.docx-0-Gene_set_for_progression_to_stage_IV
Caption: driver genes for each stage used in the subsequent Genemania search is shown in **S1 Table**  Stagewise novel driver genes used in network construction.(DOCX)  Click here for additional data file
Genes (30): GGT1 PTPRZ1 ZMYND8 ADCY8 FLT1 HECW1 SYNE1 UQCRC2 SF3B3 ASPM MAGI1 CDH9 PTPRS EPRS1 SLAMF7 LCT GSK3B ADCY2 ROR2 CDH18 KIR2DL3 GABRG2 MARK1 DYNC2H1 EIF2B5 TNC SYT14 GPRIN2 F13B NTRK2
